Paper: PMC12368869
Gene lists read by software from the paper's tables and supplementary files (Rummagene). Names were converted to human gene symbols, whatever the organism studied; row order is not kept.

Column: v1.xml-Table_1-Mutation
Genes (9): CEBPA, DNMT3A, FLT3, NPM1, NRAS, RUNX1, TET2, TP53, WT1
